Gene lists read by software from the paper's tables and supplementary files (Rummagene). Names were converted to human gene symbols, whatever the organism studied; row order is not kept.

Genes (378): CST7, GPX2, FGFR3, AMPD1, ZBTB32, CD28, TTC16, CHIT1, SPIB, SNTG1, CXCR3, HLA-DMB, MZB1, KLRD1, CYTIP, SIRPG, RARRES1, FCRL4, NLRP6, TNFAIP8L2-SCNM1, SLITRK6, ADAMDEC1, CCL3, UBD, CCL21, IRF8, SIGLEC1, CD19, FCGR1A, CLNK, KRT81, SCIMP, KCNJ10, CLECL1, CCR5, BCL2A1, OR56B1, GZMM, SLA, LAX1, BTK, CCL5, PNCK, HLA-DRA, RNASE6, GPR18, PLEK, ITGAL, SNX20, TRAF3IP3, EVI2B, CRTAM, IRF4, C1QC, CXCL10, CCR2, FCRL5, TNFRSF9, TLR10, RASGRP1, FXYD2, IL12RB2, KLRC1, CD8A, SCML4, TAGAP, TLR8, GDPD2, BATF2, HLA-DRB4, SIGLEC10, GABRP, CXorf65, CD180, CLEC4C, TMPRSS3, TNFRSF17, CXCL13, GZMB, SERPINA1, SLC12A3, CLEC17A, SLA2, SAMSN1, IL12RB1, IL32, HEATR9, THEMIS, KIR3DL2, CD2, GPR132, CXCL9, NCKAP1L, TRAT1, NUGGC, SECTM1, CIITA, CLEC10A, ZBP1, TRABD2A, GZMA, JCHAIN, PYHIN1, SUSD3, SPI1, FCGR3A, CHI3L1, SIGLEC7, BTLA, SASH3, LY9, CD37, CR1, ITGAD, LGALS2, FASLG, MARCO, FCRL1, PTGDS, CYTH4, DNAJC5B, CADM3, HLA-DRB3, ARRDC5, SLFN12L, TFF1, CD247, SHH, FCRL2, TNFRSF8, JSRP1, HAVCR2, CD52, LPA, PLEKHS1, GPR183, CD5, IGLL5, MAP4K1, CD7, NCF1, ARHGAP9, KLHDC7B, STAP1, FADS6, C11orf21, SLAMF8, TSHR, PDCD1, CD22, MMP7, IKZF1, SLAMF7, RGL4, HLA-DQB1, MSLN, SFRP2, BLK, LTA, OR52N4, TOX3, TIGIT, EPSTI1, FPR2, DHRS2, SLC7A4, CYBB, MS4A1, GAPT, ANKRD29, COL4A4, IFI44L, CCL23, CCL8, GREM1, HLA-DPA1, HLA-DOA, PTPN22, FMO1, CD300LF, IL10RA, LYZ, NLRC3, LOC102723407, CD38, SPATC1, CDH8, PAX5, NCR1, HTR3A, KLRC3, NIBAN3, GBP5, FLT3, DCANP1, IL21R, IL2RB, LAIR1, IL18RAP, TSPAN32, RHOH, KRT86, ANKRD55, NCR3, CLEC4E, CD6, FCRL3, GNLY, LILRB4, P2RY10, PTPRC, VPREB3, CHRNA6, EVI2A, TBX21, CD27, MROH2A, GZMK, ZAP70, JAKMIP1, CD74, HLA-DOB, MYO1G, CCL4L2, TTC24, KLRC2, EOMES, KLRB1, C4orf50, IFI30, CLCA4, CNR2, C1QB, SAMD3, CD3G, CHI3L2, LTF, LILRA4, CCR4, PVRIG, CSF2RB, AOAH, CCL4L1, MMP9, SP140, IL2RG, DNASE1L3, DOCK2, PRF1, FYB1, IFNG, PHGR1, C1QA, CRTAC1, DENND1C, TIFAB, CCR6, GZMH, CD40LG, KLRC4, BIRC3, PTPRR, CD84, CLEC6A, BTBD16, PLA2G2D, GPR171, FOXP3, HLA-F, IL4I1, PDZK1IP1, CD48, UBASH3A, CXCL11, CCL4, COL4A3, ACAP1, CRB2, TASL, SH2D1A, COL9A1, KLRC4-KLRK1, LILRA6, FMO2, RGS1, ANXA10, WDFY4, KLRK1, ITGAX, CD69, ABCD2, CD8B, PLAAT4, CCL18, BIN2, HLA-DQA2, TNIP3, FSTL4, RSPO3, KIR2DL4, FDCSP, RUNX3, SELPLG, IL7R, ZNF831, SLAMF1, GPR174, CD79B, PSMB9, CR1L, CD53, IL12B, FCER2, ICOS, FUT7, SLAMF6, CTLA4, CD3E, PIK3AP1, TCL1A, HMGCS2, IL2RA, TOX, SFRP4, CXCR5, ZC3H12D, ZNF683, TNFRSF18, TNFSF8, TARP, SPOCK2, MUC16, SPN, GP1BA, INA, POU2AF1, CD226, CD3D, DOK2, VNN2, SPOCK3, HCST, LAG3, EEF1A2, LTB, CCL19, HLA-DRB1, TBC1D10C, OLR1, TVP23A, CCR8, KCNA3, OR2L5, NKG7, CXCR6, ITGB2, MYT1, ZBED2, IDO1, L1CAM, TFEC, HLA-DPB1, CD80, CD79A, LILRB1, PDCD1LG2, HLA-DQB2, DTHD1, FCMR, HK3, CR2, SIT1, TNFSF13B, ITK, PTPN7, ADGRG5, IGF2, TNFRSF13B
Column: 12943_2026_2661_MOESM2_ESM.xls-S5-Signatures-Unnamed_42; 12943_2026_2661_MOESM2_ESM.xls-S13-IOBR-TME-Unnamed_42

Genes (45): TMEM123, RASGRP2, EEF2, LTB, NAP1L1, LEF1, LDHB, NOP53, EEF1B2, FCMR, KLF2, LDLRAP1, SELL, ATM, PABPC1, NOSIP, TRABD2A, FBL, PABPC4, FOXP1, CCR7, NBEAL1, MLXIP, TLE5, GRK2, TIPIN, TCF7, RIPOR2, CD48, MAL, RCAN3, POU2F2, TPT1, MLLT6, ACTN1, ETS1, SATB1, SORL1, NHSL2, ARHGAP45, BCL11B, RACK1, TXNIP, NACA2, UBALD2
Column: 12943_2026_2661_MOESM2_ESM.xls-S13-IOBR-TME-Unnamed_136

Genes (49): CSTA, FGL2, SAMHD1, VCAN, PGD, S100A9, RETN, FCN1, S100A4, AIF1, ARPC1B, MPEG1, TKT, STXBP2, NUP214, TYROBP, NCF2, TSPO, CD36, APLP2, S100A8, CYP1B1, TNFSF13B, SERPINB1, CFD, CD14, LYZ, IL17RA, MEGF9, RBP7, PYCARD, LTA4H, C1orf162, KCTD12, S100A6, DUSP6, POU2F2, CTSS, ASGR1, HRH2, MS4A6A, NAIP, S100A12, CYBB, MNDA, PLBD1, TALDO1, AP1S2, CLEC12A
Column: 12943_2026_2661_MOESM2_ESM.xls-S13-IOBR-TME-Unnamed_146

Genes (49): LGALS2, HLA-DQA1, RPS10, CFP, VCAN, HLA-DPB1, CPVL, S100A9, HLA-DRB1, SLC25A6, COTL1, ARPC1B, FCER1A, CLEC12A, CSTA, CD1C, AP1S2, CCDC88A, LY86, S100A10, EIF3L, CIITA, SPI1, KCNK6, HLA-DRB5, C1orf162, HLA-DMA, HLA-DQB1, TSPO, POU2F2, CST3, FCN1, JAML, HLA-DMB, CD74, CTSH, GSTP1, HLA-DRA, SAMHD1, RPL36A, S100A4, ENHO, LYZ, HLA-DPA1, MS4A6A, HLA-DQA2, CD33, FGL2, CLEC10A
Column: 12943_2026_2661_MOESM2_ESM.xls-S13-IOBR-TME-Unnamed_151

Genes (38): SPON1, COL3A1, OLFML2B, COL10A1, ADAM12, MMP23B, ISLR, ELN, LOXL1, P3H4, P4HA3, THY1, COMP, GRP, CREB3L1, NBL1, CPXM1, MATN3, FIBIN, SFRP2, CILP, CILP2, COL8A1, LRRC17, FBN1, ASPN, LRRC15, COL6A3, CCDC80, COL11A1, FNDC1, GXYLT2, SULF1, COL14A1, CNN1, P3H1, PLPP4, ITGBL1
Column: 12943_2026_2661_MOESM2_ESM.xls-S13-IOBR-TME-Unnamed_178

Genes (27): TGFB3, COL3A1, TGFB1, TNFAIP6, TNN, COMP, CILP, LAMP5, CST2, ID4, ELN, EDNRA, HTRA3, LRRC17, CST1, THY1, NKD2, TMEM204, GGT5, OLFM2, HES4, OLFML2B, LOXL1, COL6A3, THBS4, INAFM1, COL10A1
Column: 12943_2026_2661_MOESM2_ESM.xls-S13-IOBR-TME-Unnamed_181

Paper: PMC13339562
